Paper: PMC8128146
Source: Rummagene, which extracts columns of genes from supplementary tables. Genes are given as human symbols even where the study used another organism, and not in the table's order.

Column: Table_1.docx-0-Antigene
Caption: information on the clones and isotypes of the antibodies can be found in the **Supplementary Table 1**  Click here for additional data file
Genes (10): KLRK1, NCR3, KLRC2, B3GAT1, LAMP1, CD14, CD8A, CD4, CD86, NCAM1
